Source: Rummagene, which extracts columns of genes from supplementary tables. Genes are given as human symbols even where the study used another organism, and not in the table's order.

Genes (50): SMARCA1, PIK3CB, KDM6A, ZNF276, KMT2C, FOXP1, RB1, FBXW7, MDM4, POLR1G, TP53, CDKN1B, ERCC4, PTEN, RYBP, FANCF, ERG, SRP14, RNF43, NKX3-1, AR, CDKN2A, PIK3R1, TMPRSS2, MET, KRAS, RAD51B, MDM2, MYC, ZFHX3, NCOA2, FANCC, FANCA, CDK6, SPOP, KMT2D, FOXA1, CDK12, BRCA1, GNAS, TREML2, IDH1, CHD1, ARID1A, RUNX1, FBXO11, PALB2, AKT2, CCND1, CLU
Column: 42003_2018_128_MOESM6_ESM.xlsx-Supplementary_Data_4-Unnamed_5
Caption: non-coding mutations was observed in the FOXA1 3′-UTR, which harbored 37 somatic mutations in 3**4**  Supplementary Dataset 4

Paper: PMC6123809
